Gene lists read by software from the paper's tables and supplementary files (Rummagene). Names were converted to human gene symbols, whatever the organism studied; row order is not kept.

Genes (32): PLA2G7, NPPB, ANGPT2, PLA2G10, RTBDN, SPOCK1, IL1RN, OMG, TNFSF10, BCAN, GIP, PLAT, REN, THBS2, COL4A1, KLK6, CTHRC1, CLEC14A, CD93, TAFA5, SYT1, LDLR, PTPRN2, LEP, APOM, MOG, CD276, CXCL10, RGMA, HNMT, CD38, PYY
Column: EMS208207.nxml-Table_2-Symbol

Genes (22): SMAD5, TNFSF12, IL1B, KLKB1, IGFBP3, PRSS53, ITGAL, COMP, UBE2L6, ADAMTS8, NPPB, LTBP2, SMOC2, CD46, ADM, SOST, F13B, FURIN, ABO, EFEMP1, NHERF2, FGF5
Column: EMS208207.nxml-Table_3-Name; EMS208207-supplement-Supplementary_tables.xlsx-S11-Table_S10_Results_from_genetic_colocalization_results_between_proteins_as_exposures_and_pulse_pressure_as_an_outcome

Paper: PMC7618058
